Paper: PMC4363838
Gene lists read by software from the paper's tables and supplementary files (Rummagene). Names were converted to human gene symbols, whatever the organism studied; row order is not kept.

Column: srep09236-s1.doc-0-Unnamed_1
Caption: Supplementary InformationSupplementary Information
Genes (59): SNRNP200, PRPF6, RHO, BEST1, IMPDH1, PRPF31, CDHR1, PRCD, CNGA1, FSCN2, CERKL, AIPL1, ARL6, CA4, MERTK, RLBP1, RP2, ABCA4, CYP4V2, NRL, RP1, NR2E3, RP9, TULP1, CC2D2A, PROM1, TOPORS, GUCA1B, PRPF3, PDE6A, DHDDS, ZNF513, KLHL7, RGR, MAK, PDE6B, CNGB1, SPATA7, FLVCR1, EYS, IDH3B, RBP3, TTC8, LRAT, CLRN1, RPE65, PRPH2, CRB1, PDE6G, OFD1, RPGR, FAM161A, USH2A, PCARE, TTPA, PRPF8, SEMA4A, SAG, IMPG2
